Paper: PMC9538189
Gene lists read by software from the paper's tables and supplementary files (Rummagene). Names were converted to human gene symbols, whatever the organism studied; row order is not kept.

Column: fgene-13-977902.nxml--Gene_symbol
Caption: according to the expression values of the model genes and their corresponding regression Coefs (**Table 1**)  The prognostic model genes and their risk coefficientsHPRT1ADAPLAUCTLA4VEGFACXCL8
Genes (6): ADA, CTLA4, CXCL8, HPRT1, PLAU, VEGFA

Column: Table3.DOCX-0-Gene
Caption: Click here for additional data file
Genes (239): ABCC1, ABCD1, ACADM, ACHE, ACOX2, ACTA1, ACTN2, ADA, ADH1C, ADIPOQ, AGRN, AGT, ALDH1A1, ALDH9A1, ALOX12, ALOX15, AMPD1, ANK2, AOC3, AOX1, APP, AQP1, AQP4, ARG1, ASPA, AURKA, B2M, BAK1, BIRC5, BMP2, CACNA1S, CALB1, CALR, CAPN3, CASQ2, CAV1, CAV3, CCL11, CCL2, CCL5, CCNA2, CCNB1, CCNF, CD274, CD44, CDC25C, CDK1, CDK2, CDK6, CDKN2A, CDKN3, CFTR, CHEK1, CLU, CP, CRAT, CRYAB, CSF2, CTLA4, CTSG, CTTN, CXCL10, CXCL12, CXCL2, CXCL8, CXCL9, CYP27A1, CYP3A5, DDAH1, DDIT3, DES, DMD, DNMT1, DUSP1, E2F1, ECE1, EGF, EGFR, EGR1, EIF2AK2, EIF4EBP1, ENO2, EPHX2, ERBB4, ETFDH, ETS1, FADD, FCGR2A, FGF7, FMO2, FN1, FOS, FOXJ1, FOXM1, FOXP3, FRZB, FTL, GADD45B, GADD45G, GJA1, GLS, GPT, GPX3, GPX8, GZMB, HADH, HBB, HIF1A, HLA-A, HLA-B, HP, HPRT1, HSP90B1, HSPB2, ICAM1, IDO1, IGF2BP1, IGF2BP2, IL11, IL1A, IL1B, IL1RN, IL33, IRAK1, ISG15, ITGB1, KIT, KLF4, LCN2, LGALS1, LOX, LPL, LPO, LTF, MAOB, MAPT, MB, MET, MGST1, MICB, MIF, MKI67, MMP1, MMP13, MMP14, MMP3, MMP9, MPO, MSN, MYH6, MYH7, NAGS, NCF2, NDRG1, NEFL, NGB, NOS1, NOSTRIN, NR3C2, NR4A2, NRG1, NUDT1, ODC1, OLR1, OSM, PCNA, PDGFRB, PDIA2, PDIA3, PFN1, PHYH, PIK3R1, PKM, PLA2G2A, PLA2G7, PLAU, PLAUR, PML, PPARG, PPARGC1A, PRKAA2, PRNP, PTGS2, PTX3, PXN, PYGM, RAC2, RAD51, RBP4, RYR1, S100A8, S100A9, SCARA3, SCGB1A1, SCN4A, SCO2, SERPINA1, SERPINE1, SERPINH1, SHC1, SIGMAR1, SLC1A1, SLC25A4, SLC2A1, SLC2A4, SLC6A2, SLC7A11, SLPI, SNTA1, SOCS1, SOD3, SORCS2, SPARC, SPP1, STAT1, TF, TFRC, TGFA, TGFB1, TGFB3, TGFBR1, TH, TNFRSF10B, TNFSF10, TNFSF4, TRAF2, TRDN, TREM2, TRIM21, TTN, TUBA1B, TXNRD1, TYMP, TYR, TYRP1, UCN2, UCP3, VEGFA, VEGFC

Column: Table2.DOCX-0-KIT
Caption: Click here for additional data file
Genes (183): ABCC3, ABCG2, ACACA, ACAD8, ACO2, ACTN4, ADAM10, ADH1A, ADRB3, ADSL, ALDH3A2, ALDH3B1, ANXA11, AQP1, AQP4, AREG, ARNT, ASPA, ATG5, AURKA, BACH2, BCL2A1, BCR, BMP4, BSG, C3, C5AR1, CACNA2D1, CAMK4, CAMKK2, CANX, CAPN2, CCR7, CD274, CD28, CD38, CD46, CDC25C, CDKN2B, CHCHD2, CIITA, CLIC1, CUL1, CUL3, CX3CR1, CXCL16, CXCL2, CYB5A, CYP20A1, DGKQ, DHFR, DNM2, DUOX1, DYNC1H1, DYRK1A, EEF2, EIF2AK4, ENC1, ENDOG, EPHA4, FAAH, FADD, FAM120A, FANCD2, FECH, FIG4, FIS1, FMO4, FRZB, FYN, GAA, GADD45B, GADD45G, GIGYF2, GLA, GLT8D1, GPX8, GRIN1, HDAC2, HDAC9, HK1, HPRT1, HPSE, HRH2, HSPG2, IFNAR1, IGF2BP2, IKBKG, IL11, IL12B, IL1RAPL2, IL6R, ISG15, ITGA2, JAZF1, KIAA0319L, KL, LANCL1, LBR, LCAT, LYRM4, MAP3K1, MAP3K11, MAPK13, MAPK8IP1, MAPKAPK5, MKI67, MMD, MMP8, MRAP, MRPS34, MTA1, MTTP, MUC1, MUC5AC, NCF4, NDUFA13, NEDD8, NEFL, NEK1, NOD2, OSM, OTC, OXTR, PDE4A, PDGFB, PEPD, PEX5, PFKM, PGAM5, PHYH, PIK3R2, PLD1, PPP5C, PRDM10, PTPRC, RAG2, RBP4, ROCK1, RPTOR, RTN4, RYR3, SCN4B, SDC1, SET, SFTPB, SFXN4, SIAH1, SIRT6, SLC25A1, SLC7A1, SLC7A11, SLC8A1, SORCS2, SORD, SORL1, SPARC, SUMO1, TACO1, TCF7L2, TEK, TFEB, TLR5, TLR6, TLR7, TLR8, TNFRSF10A, TNFRSF11B, TNFSF4, TNIP1, TOP1, TP53INP1, TPPP3, UBE2D2, UBQLN4, UCN2, VDR, VEGFC, VIPR1, VNN1, WRN, YBX1, ZFAND1

Column: Table2.DOCX-0-TTPA
Caption: Click here for additional data file
Genes (184): ABCA1, ABCC2, ABCC8, ADRB1, AGRN, AHR, AKAP9, ALOX15, APC, ASL, ATR, ATXN1, B2M, BACH1, BCL6, BDKRB2, BLOC1S1, BRCA2, CALB2, CAMK2G, CAPN3, CASP4, CCL11, CCNB1, CCNF, CCR5, CD34, CD55, CD69, CD86, CDH2, CDK6, CFI, CHEK1, CHMP2B, CR1, CTSG, CTTN, CXCR1, CYP11A1, CYP17A1, CYP2C8, CYP3A5, DAXX, DECR1, DEPDC5, DIABLO, DMPK, DUSP19, EDNRB, ELAVL1, EPHX2, ESR2, EZH2, FGF7, FH, FKBP1B, FMO2, FMR1, FOXJ1, FOXO4, FTH1, FTL, GFER, GH1, GLS, GSN, GSTM4, GSTM5, GZMB, HERPUD1, HK2, HLA-A, HNF1A, HRH1, HSPA14, HSPA6, HYOU1, IL23A, IL2RB, IL3, IL33, JUNB, KCNT1, KRT18, LAMP1, LGALS1, LPL, MAPK7, MCU, MDH1, MDH2, MECOM, MGMT, MICB, MLYCD, MMP14, MSN, MSR1, MUTYH, MYD88, MYLK, NCAM1, NDUFA1, NOSIP, NOSTRIN, NQO2, NR1H2, ODC1, PDGFRB, PDIA3, PDK1, PDLIM4, PF4, PGK1, PIGA, PIK3C3, PKP2, PML, PNKP, PPARD, PPIG, PPOX, PPP3CA, PRKCG, PRKCZ, PRPH, PSIP1, PTGIS, PTPN3, PTX3, PYCR1, PYGM, RAD51, RARA, RCAN1, RETN, RNASE3, RORA, RPA1, RRM2B, RUNX2, SCARA3, SCARB1, SCGB1A1, SCP2, SELL, SENP3, SERPINF1, SERPINH1, SLC11A2, SLC19A3, SLC25A27, SLC2A4, SLC40A1, SMAD2, SMPD1, SNCB, SOCS1, SREBF1, STIP1, TACR1, TIMP2, TMEM161A, TNFRSF10B, TNFSF11, TPI1, TPK1, TRAF2, TRPV4, TYRP1, UBC, UBQLN1, UBQLN2, UCN, UNC13A, UNG, UTRN, VAPB, VASP, VCL, VKORC1L1, XRCC5, XRCC6

Column: Table2.DOCX-0-ERCC8
Caption: Click here for additional data file
Genes (183): ACE2, ACOX2, ACSL4, ACTN2, ADA, ADAM17, AIF1, ALAD, ALDH3A1, ALOX12, ANGPT1, ANGPT2, ANXA2, AOX1, AR, ARG2, ATF3, ATXN3, BAG3, BCL2L11, BECN1, BRF2, CASP2, CCS, CD4, CD79A, CD80, CDK4, CEBPB, CFH, CFLAR, CFTR, CHCHD10, CLEC4A, COQ2, COX6B1, CSK, CTSB, CXCL10, CXCL9, CXCR3, CXCR4, CYC1, CYP27A1, CYP2A6, CYP2B6, DDAH1, DES, DNAJB1, DSP, ECE1, EDNRA, EIF2AK1, EIF2B4, EIF4EBP1, EIF4G1, ELK1, EP300, EPX, ERBB2, ERBB4, F5, F8, FCGR2B, FKBP5, FKRP, FLT1, FOXM1, FOXP3, GAP43, GFM2, GHRL, GLE1, GLO1, GLS2, GP1BA, GRIA1, GRIN2B, GRN, GSS, GYG1, HDAC1, HGF, HLA-B, HMGCL, HNF4A, IDO1, IGF2BP1, IKBKB, IL15, IL2RA, IRF5, ISCU, ITIH4, JAK1, KCNJ2, KCNMA1, KLF2, KLF4, KRT8, LCK, LGALS3, LTA, LYN, MAP3K7, MAPK11, MFN2, MME, MMP13, MMP3, MSH2, MSRB3, MTR, MYH6, NAMPT, NAT2, NDRG1, NDUFA10, NDUFB9, NDUFS6, NDUFS7, NLRP3, NME1, NR1H4, NRAS, NRF1, NRG1, NTHL1, NTRK1, OPTN, OXA1L, PDIA2, PECAM1, PENK, PEX11B, PFN1, PIK3CB, PKM, PLA2G2A, PLAUR, PPIA, PPP1R15A, PRKD2, PSEN2, PTPN1, PTS, QDPR, RAB5A, RAF1, RELA, RHOD, RPS6KA5, RPS6KB1, RXRA, SCO1, SCO2, SESN1, SETX, SIL1, SLC1A1, SLC6A2, SLPI, SMARCA4, SOCS3, SPR, STAT4, STK11, STK24, STK39, STK4, SYP, TAF15, TBK1, TGFA, TIA1, TP73, TRIM21, TRPA1, TUBA1B, TYK2, TYMP, XIAP, XRCC1

Column: Table2.DOCX-0-TLR3
Caption: Click here for additional data file
Genes (184): A2M, ABCB1, ABCC1, ACTA1, ACTB, ADCY10, ADH1C, ADM, AHSP, AKR1A1, AKT2, ALDH1A1, ALDH9A1, ANG, ANK2, APAF1, APOB, ATF2, ATP13A2, BAD, BAK1, BCHE, BIRC5, BMP2, BRCA1, BTD, CACNB4, CALB1, CARS2, CASP7, CBS, CCL4, CCNA2, CCR6, CD44, CDC42, CDK1, CDKN1B, CHUK, COL2A1, CPOX, CR2, CREBBP, CRHR1, CSF2, CSF3, CST3, CTSD, CXCL12, DAO, DAPK1, DCTN1, DDAH2, DHCR24, DLG4, DLST, DMD, DNASE1, DNMT1, DRD1, DRD4, DSPP, E2F1, EIF2AK2, ELN, ENO1, ENO2, EPAS1, EPHA3, EPHX1, ERCC6, FCGR2A, FCGR3B, FGFR1, FMO1, G3BP1, GAD1, GJA1, GLUD1, GLUD2, GNAS, GRB2, GSTA4, GSTO2, HMGCR, HNRNPA1, HSP90AB1, HSPB2, HTR2C, HTR3A, IAPP, IDH2, IFNA1, IFNB1, IGF1R, IGF2R, IRAK1, IREB2, IRF1, IRS1, ITGAL, ITGB1, ITGB2, KIF1B, LAMP2, LCN2, LONP1, LPO, LTF, MAP2, MAP2K6, MAP2K7, MAPKAPK3, MATR3, MBL2, MBP, MCL1, MIF, MRPS14, MRPS16, MRPS22, MT3, MTFMT, MTHFR, MTRFR, NAGS, NDUFA6, NDUFS1, NDUFS2, NFE2L1, NLRP1, NOL3, NTF3, OPA1, OSGIN2, OXR1, OXT, PCNA, PDGFRL, PEX12, PIK3R1, PLAT, PLCG1, POR, PRKAB1, PRKCA, PTPN22, PXN, RB1, REST, RNF112, S100A8, S100A9, S100B, SCN4A, SDHAF2, SERPINA1, SETD2, SIGMAR1, SLC17A5, SLC1A2, SLC25A13, SLC25A3, SMAD4, SNCAIP, SRXN1, STK25, STUB1, SYK, TBP, TFAM, TGFBR1, TGM2, TJP1, TLR9, TNFAIP3, TNFSF10, TOR1A, TSC1, TTR, UBE2L3, UCHL1, VIM, VIP

Column: Table2.DOCX-0-PRKG1
Caption: Click here for additional data file
Genes (184): ACHE, ACO1, ACP1, ADH5, ADRB2, AGTR1, AKR1B1, AMPD1, AOC3, ARG1, ATF4, ATF6, ATM, ATP2A2, ATXN2, BACE1, BCL2L1, BLVRB, BMP6, CACNA1S, CALR, CASP1, CCL5, CCND1, CD36, CD40, CD40LG, CDK2, CDK5, CDKN1A, CDKN2A, CHKB, CNR1, CRAT, CREB1, CRYAB, CS, CTLA4, CYB5R3, CYGB, CYP1B1, CYP2C19, CYP2C9, DBH, DLD, DNM1L, DRD2, DRD5, DUSP1, ECHS1, EEF1A1, EGFR, EGR1, EHHADH, ELANE, ENG, EPO, ERN1, ETS1, F3, FARS2, FASLG, FGF2, FN1, FUS, FXN, GCDH, GCLC, GGT1, GLRX2, GLUL, GPT, GPX7, GSK3B, GSTA1, GSTM2, GSTO1, H6PD, HFE, HLA-DRA, HMOX2, HP, HRAS, HSD17B4, HSP90B1, HSPA9, HSPD1, HTR2A, HTT, IL18, IL1A, IL1R1, IL1RN, IL2, ITGAM, ITPR1, KRAS, KRIT1, LOX, LRRK2, MAP2K1, MAPK9, MAPKAPK2, MDM2, MECP2, MET, MGST1, MMP1, MSRB2, NCF1, NDUFB8, NDUFS3, NDUFV1, NDUFV2, NFKBIA, NGB, NGF, NOS1AP, NOTCH1, NOX1, NPM1, NPPB, NPY, NR3C2, NR4A2, P4HB, PDE5A, PDHA1, PGD, PLA2G7, PLAU, PNPT1, PON3, PPIF, PRDX4, PRKAA1, PRKAA2, PRKCB, PRKCD, PRKD1, PTEN, PTGS1, PTK2, PTK2B, PTPN11, RAC1, RAC2, REN, SDHAF1, SDHC, SDHD, SERPINA3, SESN2, SIRT2, SLC1A3, SLC25A4, SLC5A7, SLC6A3, SMAD3, SNAP25, SNTA1, SRC, STAT1, SUOX, TAC1, TECRL, TF, TFRC, TGFB3, THBD, TIMP1, TLR2, TNFRSF1B, TREM2, TRMT10C, TSFM, TSPO, TTN, TUFM, TXNIP, TXNRD2, UCP2, UCP3, UGT1A1

Column: Table2.DOCX-0-GTPBP3
Caption: Click here for additional data file
Genes (182): AARS2, ABCD1, ABL1, ACAD9, ACADL, ACADM, ACADS, ACADVL, ACE, ACOX1, ADIPOQ, AGER, AGT, AIFM1, AKT1, ALDH2, ANXA5, APEX1, APOE, APP, BAX, BCL2, BDNF, C1QBP, C9orf72, CACNA1C, CALM1, CASP3, CASP8, CASP9, CASQ2, CAT, CAV1, CAV3, CCL2, CDKN3, CLU, COMT, COX5A, CP, CPT1A, CPT2, CXCL8, CYBA, CYBB, CYCS, CYP1A1, CYP1A2, CYP2D6, CYP2E1, CYP3A4, DDIT3, EDN1, EGF, EIF2AK3, EIF2S1, ELAC2, ESR1, ETFA, ETFB, ETFDH, F2, FOS, FOXO1, G6PD, GAPDH, GCH1, GDNF, GFM1, GPX3, GSR, GSTM1, GSTP1, HADH, HADHA, HADHB, HBB, HIF1A, HMGB1, HSF1, HSP90AA1, HSPA4, HSPA5, HTRA2, ICAM1, IFNG, IGF1, IL10, IL1B, IL6, JUN, KDR, KEAP1, LDLR, LMNA, MAOA, MAOB, MAP3K5, MAPK1, MAPK14, MAPK3, MAPK8, MAPT, MB, MMP2, MMP9, MPO, MSRA, MSRB1, MTO1, MTOR, MYH7, NCF2, NDUFA12, NDUFS4, NFE2L2, NFKB1, NOS1, NOS3, NOX4, NQO1, NR3C1, NUDT1, OGG1, OLR1, OXSR1, PARK7, PARP1, PC, PIK3CA, PINK1, POLG, PON1, PON2, PPARA, PPARG, PPARGC1A, PRDX2, PRDX3, PRDX5, PRDX6, PRL, PRNP, PSEN1, PTGS2, RHOA, RYR1, RYR2, SELE, SELP, SERPINE1, SHC1, SIRT1, SLC25A20, SLC2A1, SLC6A4, SNCA, SOD1, SOD2, SOD3, SP1, SPP1, SQSTM1, STAT3, TARDBP, TERT, TGFB1, TH, TLR4, TNF, TNFRSF1A, TPO, TRDN, TRPM2, TXN, TXN2, TXNRD1, TYR, VCAM1, VCP, VEGFA, XDH
